Gene lists read by software from the paper's tables and supplementary files (Rummagene). Names were converted to human gene symbols, whatever the organism studied; row order is not kept.

Genes (5): ALB, GPC3, KPNA2, SPINK1, SPP1
Column: cells-14-01254.nxml-Table_2-Gene_Name

Paper: PMC12384642
